Source: Rummagene, which extracts columns of genes from supplementary tables. Genes are given as human symbols even where the study used another organism, and not in the table's order.

Genes (53): ALOX5AP, ARHGAP18, ASPH, BCL2A1, BEST1, CCL20, CCL3, CCL3L1, CCL4, CCL4L2, CCL5, CD44, CD82, CXCL1, CXCL2, CXCL3, CXCL8, EBI3, FTH1, GNG11, IER3, IGFBP3, IL1B, ITM2C, KYNU, MFSD2A, MMP1, MMP8, MSC, MT-ATP6, MT2A, NAMPT, NFKBIA, P3H2, PPFIBP1, PPIF, PRDX1, RGS16, S100A11, S100A6, SAT1, SERPINE2, SLC38A1, SLC39A14, SOD2, SPP1, SQSTM1, STC1, TMEM158, TMSB4X, TNF, TREM2, UBC
Column: Table_1.xlsx-KIPyV_VLPs_vs_Ctrl-S1Table_Bulk-like_scRNAseq_data_differential_gene_expression_analysis_results_KIPyV_VLPs_vs_Control
Caption: 12 downregulated genes in KIPyV VLP case vs. the control ( Figure 8C and **Supplementary Table 1**)  Click here for additional data file

Genes (64): ACTB, ALOX5AP, ARHGAP18, ASPH, BCL2A1, CALR, CAMK1, CCL20, CCL3, CCL3L1, CCL4, CCL4L2, CCL5, CD44, CD99, CSTB, CXCL1, CXCL10, CXCL2, CXCL3, CXCL8, EBI3, FN1, FTH1, GNLY, HSP90B1, IER3, IFI30, IFI6, IGFBP3, IL1B, ISG15, ITM2C, KYNU, LIMS1, MAP3K7CL, MMP1, MMP8, MT-ND3, MT2A, NAMPT, NFKBIA, NRGN, PDGFA, PLP2, PPFIBP1, PRDX1, PYROXD2, RGS16, S100A11, SAT1, SERPINE2, SH3KBP1, SLC38A1, SLC7A11, SOD2, SPP1, SRGN, STC1, TLN1, TMEM158, TNF, TPM4, TREM2
Column: Table_1.xlsx-MCPyV_VLPs_vs_Ctrl-S1_Table_Bulk-like_scRNAseq_data_differential_gene_expression_analysis_results_MCPyV_VLPs_vs_Control
Caption: 12 downregulated genes in KIPyV VLP case vs. the control ( Figure 8C and **Supplementary Table 1**)  Click here for additional data file

Genes (5): CXCL10, DOCK7, IFI6, ISG15, MT-ND4L
Column: Table_1.xlsx-MCPyV_VLPs_vs_KIPyV_VLPs-S1_Table_Bulk-like_scRNAseq_data_differential_gene_expression_analysis_results_MCPyV_VLPs_vs_KIPyV_VLPs
Caption: 12 downregulated genes in KIPyV VLP case vs. the control ( Figure 8C and **Supplementary Table 1**)  Click here for additional data file

Paper: PMC8959312
